Paper: PMC13584488
Gene lists read by software from the paper's tables and supplementary files (Rummagene). Names were converted to human gene symbols, whatever the organism studied; row order is not kept.

Column: 12964_2026_2967_MOESM2_ESM.xlsx-Table_S5-Database_TRRUST
Genes (11): TLR10, ERBB2, IL10, BRCA1, CCR4, USP21, ZNF205, SATB1, IL2RA, IL2, CDKN1A

Column: 12964_2026_2967_MOESM2_ESM.xlsx-Table_S5-Database_CHEA
Genes (1465): RNF123, FGF9, RAB2B, LSG1, NOP16, ABTB2, EMC9, DUS2, COMMD6, MCOLN1, GALK2, ST6GAL1, DCTN5, NEDD9, ARID3A, MIS18BP1, PRPF40A, RESF1, NOL12, ENPP1, ZNF692, RWDD1, IPO4, FRAT1, GOT1, NKAP, HYCC2, NUP58, TUBA4A, RAD9B, STIP1, CKAP5, DMAC2, MTO1, CDIPT, FANCM, COX6C, ARID5B, CENPU, DDX39A, ALDH18A1, BLZF1, C21orf91, SRFBP1, NDUFS7, KGD4, BRF2, EMG1, HEXIM2, EGR2, DCP2, EEF1A1, LRRC1, TMCO1, PIP4K2B, WDPCP, DSTYK, EIF2B3, PTK2B, SNRPB2, SUSD6, ORC4, DDX47, CLPTM1, APOLD1, NME7, COX14, TRIB1, POLD3, USP3, COQ5, ABCB9, ANKZF1, CAPRIN1, CEP63, AHRR, SMC3, TDP1, TAGLN2, RSF1, NUDT21, ARHGAP25, FIZ1, AP3S1, PEX3, USP39, ITPKB, TUT1, NUP54, LRATD2, MBTPS2, SELENOW, ALG14, DPP3, IFIT3, IKZF5, SERPINH1, RARS1, ERCC5, TRAF3IP3, SF3B6, BLOC1S6, PEX5, FARSB, TNFRSF1A, PTPRK, YBEY, RHBDD3, TERF1, LY9, MCEE, GTF2B, ZDHHC6, MDH1B, CCNYL1, TBCK, CCT5, SMYD5, POLR3G, TAF3, GBP5, TPRKB, SUFU, CHURC1, CSTF1, SCNM1, TMEM260, CDK5RAP3, VPS8, AMPH, TNFRSF10B, HEATR1, NSL1, KIF2A, CNBP, RPL38, IL7R, ANKH, DUSP11, RAD54L, SMG8, NME1-NME2, ALG2, TPRA1, XXYLT1, NUP107, NCAPG, ADPRM, ANKRD12, CLNS1A, ATG9A, CSNK2A1, MREG, SMARCA2, LAS1L, SPATA24, SNX5, ARL6IP5, LACTB, IFT80, TLR6, TNPO2, JARID2, POLR1A, PCBP2, YIPF2, MFSD12, INTS4, MTA2, SNX18, TAF6, CNNM4, HBP1, IFT20, AMBRA1, CDK1, NUMA1, LGTN, UBP1, GADD45B, ZC3H7B, CES2, UBE2B, ECT2, SURF6, MKS1, ALDH4A1, EXOSC5, SFR1, TRPC4AP, DPH1, RNPS1, AKR1B1, CHP1, LCP2, CCT8, ANGPTL6, WDR81, ATG16L2, RAP1A, METTL21A, TRIM35, CD44, TADA3, CNP, MEF2B, PSMD1, TMEM219, H4C1, HELQ, NUP85, FRS2, GEMIN5, MTERF3, TOP2B, RBL1, UBE2H, RPS7, QRICH1, KDM8, EXOSC8, ETV3, CAMKMT, FGFBP3, BIRC3, TARS1, METTL15, POLL, AIMP1, NDST2, FAM13A, MRPL24, CCAR2, PER2, RANGAP1, BZW2, LMAN2L, CENPN, C2CD5, NRIP1, RBM22, UCHL5, PARM1, SHARPIN, ARHGAP1, AMN1, CADPS, TMEM184C, KLC4, BEND5, GCOM1, AURKAIP1, CENPP, EFTUD2, OAS2, KLHL18, UST, LMAN2, TRAPPC6A, ATP5PF, GRB14, ZNF646, NOLC1, SCP2, MADD, FUS, DCTN1, RBM27, AIM2, SATB1, DNMT1, WDR24, CARD8, TEFM, RPS14, SLC9A1, MIS18A, MTBP, UFD1, KLF2, CD320, TMEM71, ITPRIP, PUS10, HYAL2, OLIG3, PSMC1, NFKBIZ, TDP2, CCDC77, EWSR1, UBOX5, NR4A3, FLCN, PRKAR1A, RPS26, ZNF747, CDK16, AP3B1, OXR1, SLC39A11, MAP3K7, KIAA1143, MOB3C, ABCB10, WDR37, PTER, NDUFA5, PCYOX1L, PTDSS1, RAB33B, YIPF3, EIF1, DPCD, RPN2, SLFN12L, PCMTD2, ARL6IP6, ARSK, H4C2, ATP5MC3, IAH1, GBA1, PDXDC1, CARF, AKAP8L, JAK1, INO80C, PEX11B, NSA2, TRIM5, TMEM41A, ZNF461, TMF1, ATF6, DCLRE1B, MRPL39, OASL, STARD10, POLR1G, SNX17, BLOC1S3, RMND5A, DHPS, CCDC142, ARL5B, LENG8, LTA4H, OSGEPL1, ABHD16A, ARPIN, TRAPPC6B, DOCK8, NECAP1, H1-3, LIMS1, NIF3L1, TRAF7, TMEM128, GPATCH2, PSMA1, TCP11L2, SLC35E2B, EARS2, NR6A1, USP48, LARP1, IRF4, SNX16, ELK3, UBA1, GTF3C2, RBBP6, NR1H2, CITED2, TXNIP, ZSCAN32, TEX2, PPP6R1, NDUFA9, PCBP1, CCDC121, AIFM1, TMEM25, BORCS5, PLCE1, TBC1D14, ASXL1, TLK1, RPL18, DCAF10, INPP5D, PDE6D, AXL, SETD4, MRPL44, GMFB, BICRAL, ARID1A, DENND4A, GHDC, MRPL16, NFE2L1, CNEP1R1, MRPS12, MRPL48, ANO8, RRAS2, TNPO3, SIDT2, MUC3A, MGAT5, ZNF573, GABPA, ZBTB7B, CEP44, TRAPPC9, CIAO2B, ZNF165, SREK1IP1, EXT1, SELL, MRPL28, GPN3, HARBI1, BCCIP, TMEM243, MTRF1, ALKBH5, TMEM205, PLCG1, DBF4B, BCL2, EIF3F, KLHL20, NSMAF, RNF121, RPS2, RPS12, IRGQ, SUB1, BACH2, POLR1B, SLC25A23, RPRD2, PTCD1, SPATA17, BORA, WDR5, CBY1, WDR35, SYPL1, EIF5B, HSP90AB1, PMVK, KDM5A, ITM2B, CPSF3, CHMP7, AAMDC, SC5D, WDR11, PTPN22, FAM3C, PCSK5, FAM216A, IGHMBP2, CPSF4, TOX4, CUL2, AGFG2, DPP9, PRDM4, TPK1, CCNH, PYHIN1, MRPL1, ACOT13, NUDT6, GIMAP5, TBL1XR1, NPHP4, AXDND1, RPP14, PPP1R37, COPS2, FRG1, LTC4S, CASP8AP2, PHB2, CGRRF1, ICE1, MRPS31, CNPY4, FDXACB1, HDAC2, FRA10AC1, PES1, RPLP0, PUSL1, COMMD1, PUM3, PSD4, MGST3, TJP3, HJURP, TYW3, MRPL3, HIF1A, PRDM1, PRKDC, HMGN4, SPHK2, CEP120, DAD1, POLQ, FOS, VPS29, CCDC59, THYN1, JMJD4, VPS72, UBB, FKBP10, RIOK2, CCDC12, PAFAH2, PGAP1, MCM3, NR2E3, ZBTB4, CORT, FASTKD2, PLEKHA8, TMEM50B, UBA6, ANXA1, OPA1, FAM107B, PRAF2, SLC25A3, LARP7, CTDSP1, INTS12, PPP1R11, PIK3R3, EIF4EBP3, CDK7, PARK7, SCN8A, PTGES2, TXNDC9, NECTIN3, NRP1, WDR31, DPP8, UBE2F, KNTC1, FOXP4, MRPL2, PCDH9, FOXA3, BZW1, DHX38, NINJ2, ALG10B, BMF, TNFAIP1, SLX4IP, EFCAB11, YY1AP1, CD28, RPL15, TSHZ1, HDGF, HNRNPUL1, NXT2, ZNF575, NDUFAF5, ZC3H12D, PELI1, ZNF569, MRPS23, SYMPK, SKA2, UBE2I, GLI1, LATS2, NUFIP2, NDUFS3, FOXP1, PFN1, ATL2, COX7A2L, FAM43A, MED18, LRRC41, MKKS, RPTOR, ZNF596, GFM2, IL16, PNPLA6, ATG2A, TACO1, NKIRAS1, WASF2, USP12, CUEDC2, COQ4, MDM2, STX18, ITGB1BP1, MFAP3L, STRADA, SMAD3, ZBTB45, ZNF700, DAXX, BCL9, HDAC8, FOXN3, RPS20, FCMR, PAXBP1, YIPF1, GSTCD, SAMD3, NIP7, IRF2, ARHGAP11A, ATP2B4, SH2D1A, WDR36, PEX12, RPL22, MAST4, DBP, PRPF18, UFSP2, SCO1, PNN, IFT52, BANP, TNFRSF14, GIMAP1, POC1A, U2SURP, CACTIN, LONP2, LRSAM1, RAB19, RPS4Y1, LRRC47, IER2, BOD1L1, RSPH14, DHX8, HEMK1, SSBP2, TRIB2, TBP, RASA3, MED22, MTREX, LRIG1, EPS15, GINS3, ECHDC1, YJU2, ETFBKMT, SLC3A2, COPS5, HUS1, EIF2B4, NOCT, TIGD5, FLYWCH1, POLR1D, ELF1, ZNF426, OTUB2, TBC1D19, DERL1, COG8, SACM1L, PFKM, NOP10, CD53, TIMM17B, RFXANK, UBC, ECH1, IMPA1, PIN4, RTTN, RFX3, CNOT2, PSMC3, CMTM3, GIN1, STRIP1, RPL7A, PPP2R5B, ZBTB40, PPIP5K2, HERC5, SLC39A3, HNRNPA1L2, ANKMY2, SRPK2, TPP2, ARL2BP, TTC21A, P3H4, PHRF1, ZNF383, SKIC3, MRPS11, TMEM129, DCTPP1, MRPL17, WDR83, KCTD20, THAP11, LINS1, NDUFB6, PCCB, SUPT4H1, CBLL1, TCP10L, MBLAC2, KIAA0753, CDYL, CLPB, KBTBD4, ATPSCKMT, IVNS1ABP, UBXN1, PLK1, LRFN3, PTEN, MRPS15, ATP8A1, MEI1, FNTA, DPAGT1, AKAP13, COXFA4L3, RPL32, LRRC8A, UQCRH, MBTD1, CCNT1, FEM1B, FBLN5, ANKRD13A, ZDHHC2, CDK17, SLC10A7, FNDC3B, MRPS18C, ABLIM1, CABLES2, THEM4, RTEL1, RFWD3, SYTL1, ZKSCAN4, MITD1, KCTD5, GORASP2, WIPF1, FBXO33, PNO1, TLR8, SGMS1, POLE, ZNF579, ACTL6A, AP4E1, POLR2E, DHX29, RPL3, H4C4, CDKN1B, PRCP, AIDA, TRAT1, ZNF408, S100PBP, INTS5, GCLC, FARS2, SNX9, CCDC25, NUDCD1, TRAF4, SPTLC1, EIF3B, PHF5A, ARHGAP11B, POC1B, ARMC1, TIMM9, INTS10, AP4B1, ACADSB, MTF2, DRG2, RBM28, AP2S1, DAP3, PPP6C, ZNF524, HJV, MRPL21, RHOT1, PNPT1, DCAF16, SRPK1, BMS1, GGTA1, FCSK, TM9SF2, XKRX, TMED2, MRPL40, SMARCD2, HDAC5, CEP85L, HIF1AN, RBL2, TSFM, TRIM23, SNRNP27, CA11, ANAPC5, PFDN4, DCDC1, HMGB2, STX16, DUSP23, TAOK3, TARS2, SDHAF3, DLEC1, NEK7, POLR2L, ERLEC1, PALB2, ASCC2, PAFAH1B3, CHRM5, USP30, RRP15, ICOS, RPL24, TRMT1, ZBTB11, PIH1D2, TSN, PRUNE1, PALD1, MKRN2, THUMPD1, YIPF4, CLASP1, DDX28, ECE2, SUPT7L, KIF15, E2F4, COLGALT1, SYNGAP1, URB2, PRMT1, SNRPD3, RGS13, DDX19A, DDX54, ZBTB5, ARHGAP15, MGME1, NDUFS4, SRP19, RTCB, ALG10, IL2RA, ZNF613, ZBTB26, APRT, GATAD2B, PNPO, PRRG4, RAB39B, CYP20A1, TARDBP, PAIP2B, CASKIN2, PSIP1, PTCH1, ZNF687, NVL, CNOT10, CPPED1, RTKN2, UMODL1, PEX16, PEMT, MYL12A, PSMF1, RGS10, IQCE, AFF1, COPS4, SSBP1, TTC5, NHLRC3, DYNC2I1, ACTR3, DHX40, ATG12, ATP6V1E2, ADAR, LRPPRC, MLEC, ADPRS, ZNF576, CASP8, SP2, RAF1, MTOR, RPL21, IMMP2L, DOHH, MTIF3, CUX1, MDH1, ZNF174, AKT1S1, ESF1, STOML2, TMEM68, ILF3, GOSR1, DDX41, POLDIP3, RNF187, OGFOD2, COXFA4, NUDT5, ZDHHC8, ASB3, RANBP9, ADAM15, TMEM91, ACAD8, LYRM4, DCTN6, USP36, TRIP4, CDKAL1, RPIA, TMTC3, RBSN, USP44, RPL37, INTS1, LSM5, CD164, IRAG2, KLF6, GTPBP3, RFFL, ZNF581, NDUFAF1, MZT1, FKBP14, PPP3CB, NR5A2, SEC61B, GLO1, SLC2A3, GID4, PITPNB, EIF2S3, N4BP3, ZFAND3, VIRMA, TSLIG3B, PRDM10, LAMTOR2, ATR, ELP2, DXO, SF3B4, PTDSS2, CAPS2, COX16, SENP1, AGO3, IMP3, SP100, AURKA, TUT7, TMEM170B, GNB2, KAT6B, RNFT2, DTWD1, ALG3, SCAMP1, CCPG1, NDUFB3, RSRC2, IFNG, MCM3AP, PSMD9, TTC32, COPB1, LNX2, STAM, SAMSN1, CYB5D1, HEATR5A, HAUS8, STAT4, NBAS, QSOX1, KDM4C, TIMM22, GTF3C3, CMSS1, OSTC, PTGDR, RO60, TARBP2, SNRPA1, PRKCI, EED, IQCH, ACP2, H4C3, PKNOX1, PROSER1, MIA3, ZNF416, RSRP1, OGA, GCDH, TTLL3, PCNP, BUD13, ELMO1, ACAP3, MRPL46, RPL26, MAPK14, FKBPL, TMEM208, ATG101, ETS1, VPS13D, TBCC, BCL6, REXO4, MPLKIP, PTBP3, NOL8, PTPRC, PIGM, VPS54, PEX13, PLEKHB2, METTL9, CEP57, PTCD3, UTP25, KYAT1, PTMA, POT1, ACO2, KDM3A, CPSF2, PIK3IP1, ANAPC13, RBMS2, PREPL, KIAA0586, SF3A3, SUGCT, GALE, TATDN3, PPOX, JAK3, TMEM101, ZNF668, EXOC5, FAM76B, DACT3, TSR2, KLF3, CDC45, WNT2B, FAM227B, MXI1, PPP3R1, UFM1, FUZ, TCHP, DDX59, NFYC, NUP205, ATAD2, PIGG, IARS2, NDUFB1, RBM15B, HASPIN, ADA2, ITGB3BP, RAP2B, CDKN2C, MST1, SECISBP2L, SBDS, RHOQ, TAF9, MYCBP2, SUMF1, IFT46, SMARCAD1, BAG6, PSMC2, IFT56, RETSAT, DMAP1, TAF5L, SYT7, DEGS1, CRYZ, SLC35D4, ZNF644, NLRP1, LSP1, RMND1, SEC13, SLX9, CLN3, WDFY1, KBTBD6, TRUB2, H3-3B, UROS, IL32, ATPAF2, MRPL19, NHLRC2, ZBTB1, CWF19L1, SNRPB, UBFD1, TBL1X, TBC1D17, PEX14, TRABD, ACBD4, POR, RNF114, TRIM44, KRR1, SRI, SUCLG1, TTC31, CD69, RUVBL1, FAN1, GUCD1, TYW5, RRM1, POLR1C, CUTA, DUSP10, ARID1B, DCAF11, USP15, ZNF701, CDK12, TMEM115, PAK1IP1, RITA1, SDAD1, DNAAF19, EFCAB7, PDCD5, TMEM123, PHF11, RAD17, NDUFC2, ATAD5, PYM1, PRKRIP1, HYPK, XAB2, MRPL11, CDC123, CROCC, CWC27, ST3GAL5, TSEN54, MBD5, OGFOD1, MRTFA, HECTD3, FASTKD5, MCM4, ELMOD3, ECI2, MNT, CNOT1, TMED1, TXNL4B, TAF15, VPS33A, BTLA, GTF3C5, MAF1, ATOSB, METTL25, RHOH, UCHL3, HOOK1, RAP2A, BLCAP, ZNF770, ZNF875, FAM53C, NEU1, LNPEP, KIF9, MGRN1, STK24, PWWP2A, PGD, TRAPPC13, SNRPC, AQR, RFC3, ADAT2, SRRM1, WDR43, DHX16, RPS19, ZRANB2, SRGN, TNPO1, ATF7, EXOC2, BSCL2, PRRT3, CNGA1, MRS2, RPL29, HNRNPA3, ZNHIT3, KIF14, ZPBP2, HK3, FITM2, VPS13C, CENPM, TMEM167A, POLR2A, ATG4C, ZFYVE26, SGCE, TMEM140, MTMR9, ZNF101, PLEKHH3, LAMTOR5, GNE, LYSMD1, ATG13, HLA-F, ICA1, TXNDC17, ADAM10, FBXO8, WDR45, COG3, ANKRD11, NR3C2, SFXN5, NOSIP, MDC1, MAD2L2, SLC25A51, PQBP1, PPP1R9B, POMT1, ATAD3A, PHF23, EFCAB14, TBC1D32, VPS33B, CREM, PDK2, WDR83OS, TM2D1, CD200R1, ZFPM1, POFUT3, ENY2, CDON, SYVN1, NUF2, RPS15A, MBNL1, SAR1B, CD96, TBC1D1, PXK, DRAP1, GALM, AAGAB, FKBP3, MIEF2, GPD2, SLC39A6, BNIP1, VASP, SUPV3L1, NUCKS1, LGALS8, NDC1, SRP54, PRKCE, NR4A2, HSPBAP1, BPNT1, CCRL2, TMEM248, REEP3, HMGXB4, KDSR, RPL12, TADA1, FOSL2, ETV6, CMC2, PSENEN, CHAF1B, UROD, NR1H3, UTP3, MAK, STK35, XRCC4, CNOT6, CSTF2T, CCR7, ACBD6, LSM6, PRDM2, H4C8, MED23, DNM2, ARL6IP1, GPR171, SASS6, EXD1, PIAS2, DYNLRB1, ASB7, PIGL, MRPS30, LAX1, TSPAN4, PRR11, EIF1AD, GRB2, POLE3, STAT2, TMEM69, AMOT, ULK4, ZBTB41, MLLT6, MLST8, SNRPE, USE1, ZNF582, TMEM245, TMX4, TMA16, UPRT, PCNX3, PRCC, CCDC9, CRADD, CENPE, S1PR1, SLC35B1, PDE7A, EIPR1, MAGOHB, PSMD3, EEF1D, ZFP1, NSUN4, RSRC1, CAPNS1, NUP43, KANSL3, SMG7, RPL34, USP1, CWC22, COPS7B, INO80, GTF2H4, AFG2B, AFG2A, SART3, GOLGA4, TMEM94, SLC12A7, PDE8A, NTNG2, XCL1, ATP13A1, POLR2B, H2AX, TMEM134, PIKFYVE, ARFGAP2, UTP18, DCLRE1A, TTC14, AHR, KHDC4, ZW10, DLST, CIITA, WWOX, TRMT13, UQCRC2, CAMLG, RBAK, POLG, GALC, RBBP5, TACC3, TSC22D4, ALKBH3, HSPA13, FCHSD2, ZNF562, TRDMT1, CTLA4, ZMIZ1, PAG1, DHX33

Column: 12964_2026_2967_MOESM2_ESM.xlsx-Table_S5-Database_ChIP_Atlas
Genes (77): ZNF646, DUSP11, C11orf68, RFFL, NDUFC2-KCTD14, SF3A3, DUSP5, NKAP, SELENOH, HBP1, CHIC2, RPS7, POC1B-GALNT4, TZMP1, ZER1, TACO1, WDR83OS, ECT2, SAR1B, ZBTB45, USP30, RBM22, EEF1A1, COX14, PLEKHM3, CFLAR, CSTPP1, TMEM242, CDC16, GTF2H2, HNRNPA1L2, NSA2, AP4M1, LY9, TBC1D17, RASGRP2, PWWP2A, SSBP1, WDR83, CAMLG, GFM2, ZNF668, FANCM, SLC44A1, DHTKD1, OPA1, NDUFC2, RBBP5, ALG10, FRA10AC1, HUS1, DRAP1, STX18, NDUFS7, CBLL1, CCDC85C, MCM7, COPS7A, FOXP1, OTUD1, LNPEP, GMFG, ALG10B, TBC1D19, NUF2, HHIPL1, ZNF770, UMODL1, GTF2H2C_2, AKT1S1, GTF2H2C, PHIP, SATB1, CTLA4, ERCC6L2, ARHGAP15, COPS4

Column: 12964_2026_2967_MOESM2_ESM.xlsx-Table_S6-Gene_name
Genes (2307): MTRF1, NFYC, TSPAN10, ADPRS, SMYD3, PLXDC2, OPCML, SPATA4, STX17, TECTB, MMP10, C3orf38, PCBD2, ST3GAL5, RMND5A, INSIG1, MSH2, EFHC2, BRD3, TMEM52B, ADAMTSL1, RALYL, ANKS1A, SRI, CCDC39, FLRT2, PNPLA6, TENT5C, PHOSPHO2, RIPOR2, WDR75, PIGG, MRPL35, NINJ2, UPP2, SLCO1C1, RASSF9, PTPRQ, PDK1, MEX3B, MAT1A, SPECC1, DUSP4, CASP6, NDUFAF6, HIBADH, TTI1, TTC14, RNASEH2B, APOD, NAA35, LY96, LUC7L, PPP4R3A, LTC4S, POGLUT3, LMBRD2, FSTL5, TM2D3, IGFBP1, NAALADL2, KDM8, RBSN, ZNF395, CCM2L, STK32B, MRPL21, GPR174, KIAA0753, TRAPPC8, SRSF11, RANBP3L, ST3GAL6, TLR3, CCND3, TRMT11, NDUFS4, KRAS, CCDC88C, SAR1B, SNAI1, CCR8, CDC50A, PRDM4, PHEX, IFT27, FAP, RCOR3, RHOBTB3, EXOC4, PRCP, KCNK5, STAP1, UROS, CD59, MFSD1, GEMIN5, SMIM14, RNF168, MARCHF7, IGHMBP2, TMEM79, ZMYND8, CAND1, TMED7, PRMT3, IMPG2, EI24, UBXN2A, SERPINC1, NDC1, HNRNPD, SNX30, LRRC58, CABIN1, AXL, CHD1, CORO7, MIIP, PSMA7, PICALM, DDX5, AK3, CDK1, YPEL2, BEND5, MCTS1, PDCD11, MAP9, ATG10, TXK, SRPK1, ATF6, PAM, C18orf63, TBC1D22A, ALDOB, SRSF1, ZBTB26, TRIM13, CEP135, S100A10, EAF2, TOR1AIP1, TUT7, KIF21A, PCID2, AHCTF1, NCSTN, CNST, PCCB, SYT1, ZNF438, GLG1, RAB12, LGALS3, MGAT4B, MADD, TGFBR3, CAD, KIDINS220, SRSF6, NDUFA12, FRYL, CCDC170, NCOA2, ASPSCR1, ODF2L, SLITRK6, CFAP44, GRM7, SMAP1, OSGEPL1, TBL1XR1, NDUFB8, SRSF3, SIDT2, NME5, RIT2, NR3C2, RHOG, CSGALNACT2, UBOX5, HIBCH, DUSP21, CDCA7L, SOCS2, PCMTD1, SFRP2, SLBP, ANKZF1, MGAT5, NRDC, PIK3CB, RUBCNL, HOXA10, SLC15A1, PEMT, LINS1, SCAI, HBS1L, MIPEP, NR2C2, AGO3, PRSS3, NTAN1, GATAD2B, PRDM15, UBE2I, SIRT3, PCYOX1L, C1orf53, CAMLG, RPN2, SYN2, SLC30A1, EP300, C2CD2, ADD3, TNFRSF21, S1PR4, YAF2, CMPK2, SNAP25, CTTNBP2NL, PCNP, SEC31B, TSHZ1, MACC1, TM2D1, OSBPL2, TAF8, MAP4K5, DNAJB11, NHLH2, L3MBTL3, ARID5A, SON, WASL, NSMAF, RAB27A, PPA2, IL21, RREB1, PHYHIPL, NDUFA10, STK4, NBR1, DGKE, SENP8, TDRD5, CYBB, APC, SLX4, DPY19L3, DAP3, HSD17B4, RAB40B, OXSM, KMT2A, ALG2, NACA, CDKN1B, CP, ZNF804B, USP30, SAXO1, TPCN2, TPK1, MOV10, WDR72, PTDSS2, ERC2, CD28, B3GALNT1, NR1H3, RBM22, SLC35G2, KATNA1, WDR35, CAPN13, SMTN, POLD3, NUP50, PPP1R9A, SURF6, LYPLAL1, ERGIC1, TMCO4, MTRF1L, RMND1, HECW2, COQ8A, IL5, RAE1, TARDBP, HEATR1, HFM1, LAMA2, KLHL2, TRIM65, LRRC8C, VAMP1, GORASP1, LRRC52, PIK3R2, ZC3H11A, MRPL22, CNGB3, DNAJB6, TEKT3, BMP7, ZNF407, ANKRD44, C5orf34, WDR31, HS6ST2, HYCC2, REEP5, SLC35E2B, CCDC198, MCCC2, TBC1D8, COBL, MAPKAPK5, JADE1, SH2B3, ARHGAP30, TOMM20, CABLES1, FEZ2, SLC25A21, NAPG, CEP41, TP53INP2, AGA, GPR183, VGLL3, ADTRP, PKD2L2, EME1, EIF2B2, TMF1, MIOS, SCRN3, FREM1, IVNS1ABP, KIF15, RGS1, STAT2, PTCD1, PAK1IP1, TSHB, TPP2, AKAP7, TXNRD1, PKN2, ARNT, ABL2, BIK, OPN3, C1QTNF3, STARD3NL, RNF126, AHCY, ZNF518A, UBE3C, MGAT4A, ABCB7, SLITRK1, PPP1R16B, ANKRD12, HIPK1, UBXN10, LRBA, MLLT6, CDS2, PGPEP1L, DCAF17, SAP30L, MARCHF1, UBXN7, RECQL5, AMOT, HACD2, ZFHX4, ABAT, KAT2B, GJA1, LAMB4, SACM1L, PIM1, UNC13C, ORC3, CCNC, CRLF3, CDC123, SRPX, PTPN13, SF3B4, RER1, TAFA4, ZFYVE26, NDRG1, VIRMA, KDM4C, LGI1, CHLSN, IQCB1, ADGRL4, BBS9, PTER, CEP76, CHD9, RALBP1, OTUD7B, CWH43, E2F4, IPO8, PRKAG2, RNF138, SSU72, LHX6, PHF6, NRF1, ZIC2, APOO, RFT1, NYAP2, MOB4, CCT8, DPCD, IFI30, HAAO, TSEN54, MAT2B, TGIF1, COL28A1, DNAJC28, GTPBP4, IFT74, DGLUCY, FBXO30, CNTRL, NEURL1, B3GAT2, ST8SIA4, NFE2L2, HMGCR, PCNX2, VCPKMT, ARL8B, DNAJB12, EXT2, RNF139, BRS3, FLAD1, GFI1B, VPS51, ATAD3A, ANKRD42, SESTD1, TJP3, GID4, DIS3L2, CYP4F11, UNC5C, DBNDD2, SEMA3F, ZBTB41, TDRD1, CLDN18, CMTM3, SOS1, LARS2, DGCR8, PTGES3L, LFNG, NPY2R, GALNT12, MAP3K5, COX6C, TMEM208, USP4, ANGPTL1, CREBRF, DOCK2, CDC26, ABTB1, NDUFS1, CLRN3, PRDX1, PCDH15, SLC39A3, FKBP14, FAM221A, ANKRD13A, PLPP1, MAPKBP1, DLEC1, CACTIN, DTX3L, HJURP, WNT10A, SRP19, ADAM17, LRRC17, LRRC41, OVCH2, CD109, PHYHD1, CDKN2B, GPRC6A, DRG2, RASEF, BPNT1, SNRPD3, PLS1, SNRPC, SNTG1, GUCD1, DENND2C, RPS6KA5, SPDEF, CDKN1A, RPL29, SUPT5H, COMMD2, RAB9B, ALG14, SAXO2, USP44, WDR11, PIK3CD, MED31, MFSD11, PRRG4, CEP192, FANCG, AUH, ARSG, USP38, HMGB2, VTA1, FOXP4, DDX1, ATXN1L, CDK13, SPATA16, ACSL3, CYSLTR1, KPNA2, BLOC1S6, PIK3R1, CNRIP1, ZNF451, TGS1, RINT1, EXOC6B, NR4A2, RIPOR3, SPTLC2, CAMSAP2, DEF8, LZIC, CD320, MPST, SIL1, BIRC6, KLHL4, CCDC9, FANCE, DCPS, SEMA3E, CCT5, CARMIL1, BAZ1A, NCK1, SF3B5, SPACA1, EIF2S3, FLVCR2, RELCH, SRD5A2, SH2D4A, IAH1, RPL7L1, TNFRSF10B, ADAD1, ACOT12, MAGI3, FUNDC1, MRPS11, VIM, GDF9, FAM114A1, ZC2HC1A, AMPH, LMAN2, DCTN1, PHF3, CDC45, NDUFAF4, GTPBP1, SCG3, N4BP2, SYNDIG1L, RBBP7, SNX14, MAP1LC3B, ORC4, ATP1B3, MCM3AP, CYB5R2, ARHGAP1, TTC29, RAP2B, ACP6, PPHLN1, MFNG, RPL27A, PPP1R21, NCDN, CLNS1A, MBD5, CENPU, ZBTB20, SNX16, NDUFAB1, TRAPPC9, ADAP2, PRKRIP1, LRRC8A, TRPC1, FBXO8, PLAGL2, PLEKHF1, JAK1, HECA, RPS16, PPP1R3E, CERCAM, UQCC1, CTDSPL2, BZW2, LETMD1, HK1, EME2, CYSLTR2, GIN1, ZBTB14, VPS13C, ZMPSTE24, MYO1E, CLOCK, NEK10, BNIP3L, HTRA2, EFCAB11, IFNGR1, UBL7, KBTBD2, ARHGAP25, RAB22A, FAM161A, ATAD1, MARVELD3, SLC10A7, SLC38A11, RTCA, USP25, FAM117A, RBKS, CRY1, CHRM5, AMY2A, SLC13A1, CCL17, ESR1, EXD3, ARID1A, MALT1, ABHD12, GLIPR1, FUT9, CD247, ERMN, GUF1, RPL21, C1GALT1C1, VRK2, STK40, FNDC3B, DAPK1, LAPTM4B, USP12, CASR, ATF7IP, GABRR3, PAFAH1B1, KIAA0040, GALR2, PPP1R3D, PPIG, TMEM50A, OMA1, ENTPD1, SLC9A8, MBTPS1, FASTKD2, PAXIP1, RTKN2, BCL2, KCTD18, SURF2, TTI2, CCNL1, GINS3, PHF11, TENT2, PGM5, UFM1, KLF3, AMPD3, DDX28, MC3R, RAD9B, UBXN2B, TEKT1, CENPC, C6orf120, ADK, ITGA4, DERL1, SLC4A1AP, PLEKHS1, FBXL18, RFLNA, RAB11A, ARPP19, RGS13, ZSWIM7, SNX9, STAM, CUBN, KLHL6, LRRC47, MBOAT1, NRIP1, DMD, UPF3B, METTL5, ABHD13, MRS2, NUP205, CALCR, CYP2R1, RC3H1, NFKBIZ, SPATA22, NKIRAS1, NUDT13, WEE1, GMEB2, ALKBH1, SLC8A3, MRPS14, GALK2, GADD45A, FAM227B, KHDRBS2, S100A11, SOX9, PHF14, ZNF740, GPC3, RAD1, SYT11, AGR3, KLF8, METTL8, DNAJC6, CHST12, KLHL17, RPS14, EXOG, PARP16, HTR1F, ALKBH3, CUL2, POLDIP3, STRAP, DLGAP5, KATNAL2, QRICH1, UGP2, MLC1, NAA60, DHX40, NLRC5, MRPS16, NDUFAF1, KLF6, GMPPA, PMP22, NRBF2, SEC22A, FAM20A, SMARCA2, LUM, GPR83, TRIM59, SQLE, RPUSD2, MRPL28, CDC14A, SEMA5B, BDKRB1, CYP7B1, PDIA4, RPS3A, FSTL3, WSB1, MSS51, CNBP, CCNT2, ACER2, RBM27, HDGF, SMC4, PLEKHA8, ZNF302, ARHGEF3, ATL2, ATPAF1, FASTKD1, CTH, UBA5, TELO2, KLHL8, ARHGAP21, TMEM144, CSNK1G1, NME7, AIFM1, RAB6A, AHI1, CCR4, CASD1, MYPN, EIF3B, GGA3, PRKAB2, SLC27A5, SLC20A2, ECE2, MYBL2, NECTIN3, BAMBI, PRL, RAD17, RNF214, CTBP2, RBP3, ATG9A, SLC16A4, UBN1, RACGAP1, GKAP1, FHDC1, CTDP1, CAPRIN1, PTPN22, ZNF654, BUD23, SBDS, RGS4, DPP4, RBM7, GPAM, SNAP47, SIGIRR, MGME1, BORCS8, TBC1D14, SASS6, SPON2, TOR1A, BRCC3, UQCRC2, SGK2, MTG2, KLF12, CFAP90, MFAP3, LBR, HIP1R, MED8, TAF9, PNN, CCN3, CFAP410, ABCG1, RPAP3, ANKRD49, PARPBP, ACADL, DAB2IP, MMP2, EPN2, LTN1, LPAR4, GRK6, MMAA, ZFAT, EGLN1, NDST2, SYCP1, GFM2, IMMT, PIP4K2B, MMUT, NDUFAF7, ARL14EP, PPIL6, RILPL2, SH3TC1, FAS, RIOK2, UTP18, IFT52, PELO, GDNF, HECW1, ARRB1, SEMA6D, FGA, MOSPD2, CDC73, TSPAN14, SPATA2, EIPR1, CHRNB4, CDKN2A, SDF2, SUPT4H1, SPAST, POT1, EIF2A, TMTC2, SUMO1, PRPF8, KIFC1, ERGIC2, TCEANC, LDHB, PLA2G2A, AAGAB, PRPF18, LACTB, TOB2, KLF2, SARAF, PAPSS1, POU3F4, ARHGAP24, PRKCE, TM9SF3, QTMAN, BCL6, MAP3K19, VPS13D, TMEM128, KLHL5, SMPD4, EIF5B, STYX, FASTKD5, ARMC7, ARPC1B, PM20D2, ZDHHC13, SNF8, HELQ, SCAF11, URM1, GSKIP, TAC1, NCAPD2, CDH10, ZBTB45, PRKDC, ZRANB2, RND3, SNAPC1, PHF21A, SRD5A3, PLA2G7, NDFIP1, CFAP97, RASGEF1A, DIMT1, ASXL1, CASKIN2, FTH1, EEF1B2, ACAN, DYRK2, SLCO4C1, DNAJC12, TLCD4, HTR4, NOP2, SRFBP1, ADORA2A, ZDHHC2, DNAJC21, RFX2, SMCHD1, POU4F3, TASL, ULK4, PDE1A, FOXO3, BATF, FAM162A, DRAM2, GABPA, TMT1A, TAF1C, NUCKS1, CDK6, APPBP2, NABP1, DYNLT2B, LRMDA, PLD6, CFAP36, PCNX1, PREX2, KCTD9, ARIH1, TMEM167A, ZRSR2, SLC16A10, CHAF1B, TRAPPC13, MTR, STON2, FAM177A1, HBA1, AKAP6, ADSL, PROC, BPIFB3, AHCYL1, WDR43, HSPA2, IRS4, MED15, API5, ANP32E, MITD1, SLC26A3, ING3, MAEA, SMARCD1, TMIGD1, POU3F3, VPS54, PRIMPOL, AQP4, DOCK11, PIGL, PIK3CG, HELZ, WASF2, BNIP1, TRIP11, EFHB, PPIP5K2, SOWAHC, E2F6, PRIM2, COMMD5, NCOA4, ATG14, ENY2, SNX10, EIF4A2, MNAT1, YPEL5, TMEM39B, CCDC92B, CCDC83, ATR, RALGAPA1, MIA3, PHAX, SCARB2, TMEM222, MEPE, ZFP64, ARFGAP2, KCNB1, MRPL47, AIG1, ADRB2, CPN1, RWDD1, CISD2, EMP1, ANKRD55, SNX3, ALDH1A3, IL9, KLHL23, COXFA4, DMAP1, RARS1, HDGFL3, XYLT1, LIN7C, DHRS9, RBM45, ADAT1, FNTA, HNRNPAB, UBE2N, PPWD1, OPA1, NDUFB6, ZFYVE19, TAF13, DUSP19, XPC, RASSF8, FGG, ACOT13, FGFBP2, ATF4, PIF1, TRPC7, ACBD4, RBM34, ANXA1, DRP2, GTF2F2, KIF24, GTSE1, CTR9, ARID2, CHM, DHRS7C, SPDYA, ASCC3, SLC8A1, ADGRG2, CD47, PEX1, EIF3E, ZW10, BLCAP, CLDN1, KLHDC8A, MORC4, RGS5, KLHL18, NOL8, CCR5, INTS12, SH2D1B, LAS1L, NCOA7, TM7SF3, SFR1, FMN2, ERMARD, LSM4, ANGPTL4, SH3GL1, DDX20, CYLD, NGEF, TMEM100, CDKAL1, TF, RAD21, QSOX1, VPS29, SPINK5, SGF29, GNB1, PIK3CA, MRPS25, DENND1A, LYRM4, TAOK3, HECTD2, ASB12, NPFFR2, MED20, HDAC8, GPR155, GATC, ZNF148, DNASE2B, KAT6B, CD4, LDB2, UQCRFS1, KCNJ6, FN3KRP, RSRC2, WNT16, PYURF, GEMIN8, HPGDS, PUS10, EPB41L2, TPO, GALE, MED14, FOXRED1, UACA, CERS5, GPR161, POF1B, SNRPB2, LXN, MTX3, SYNE2, SRRD, CEP19, AP1AR, TMBIM4, CKAP5, SERGEF, WWTR1, TGFBR1, FAXDC2, THNSL1, BCLAF1, MEF2B, ZPLD1, ACVR1B, SLC2A8, TUBGCP6, HARBI1, NOP16, RPP38, ARHGEF6, ZDHHC8, ATP6V0A4, EFL1, GLIPR1L1, BANK1, TPR, TXLNB, FGF7, SLITRK2, ARL10, SCAMP1, ARHGAP5, SLN, MED28, KLHDC2, HNF4G, BRPF3, IL7R, UBE2B, DDX10, CMPK1, MINPP1, TTC1, PPP2R2A, CCDC102B, ABRACL, MYO6, FOS, ATXN7L1, SHLD3, F9, CMC2, TMEM243, C5orf24, UROD, HADH, ICOS, TRAT1, SZRD1, DRC8, AASDHPPT, FAM185A, POLE, TRUB1, UBR2, RAB9A, FILIP1, RUNX1, TMEM169, CCNE1, MRPS31, RPS6KL1, TMPRSS6, MRPL17, CLDN8, DHRS7B, CHMP6, SMAD3, SFXN1, NEDD9, IMMP2L, PAFAH2, SF3A3, PIK3R4, TOP3B, CEP350, MMADHC, CBR4, AGL, KIAA1671, NDUFS8, NSUN4, DCAF5, TAAR5, DRAXIN, RAB11FIP2, CHMP5, DAD1, F13A1, HACD3, SREBF2, ETS1, TOPBP1, COL5A2, ERICH3, EDNRB, CA5B, DNER, HEXB, ZC3HC1, SNX19, TBCK, ILRUN, KCTD3, TRNAU1AP, PTPRO, YIPF3, GJB5, MATR3, MVK, BRD9, NHLRC1, MAK16, ICA1, MYB, ALG11, PTPRC, AADAT, AIDA, GPN3, APAF1, ZZEF1, CWC22, EDC4, STAT1, LIN54, LATS1, YIPF1, KBTBD4, BCAR3, COX7A2L, PCDH20, HAUS8, PLA2R1, FZD6, SLF1, PARP8, CAPZA2, SKP2, PGR, MOSPD1, PARL, EIF3J, SCAF4, BST1, RBMS1, ROBO2, TFDP2, XK, THOC1, SGPL1, HIVEP3, RPL22, KDM1A, CNEP1R1, ZNF622, SOD1, ANXA7, PM20D1, UTP25, EN2, CNPPD1, PHB2, PFKM, PAK6, VMA21, ITGA1, SLCO2B1, RGS9, UBTD1, EAPP, GALNTL6, UTP3, CHORDC1, PCSK9, ARSK, EPB41, USP36, ATF2, ECI2, KDSR, SFTPA1, CCT7, SPIRE2, NUP35, RFC2, RBBP6, CYP26A1, ZBTB17, MREG, CCNH, JAM3, C2orf42, PNLDC1, GPR143, PRKAR1A, TBP, RBP4, ADRB1, FOXN3, TIPE3, CDH9, PIGM, TRPV2, SORL1, EIF3F, SLC16A3, LOXL2, MYZAP, ARL6IP4, CCDC91, SINHCAF, CAB39L, STRIP1, MRPS21, SEC31A, C6orf89, SMC2, SENP1, DPM1, ELP4, MGAT4C, TXNL4A, CCPG1, SLC30A10, ITGAV, GPR18, RERE, CD36, GRAMD4, CHMP7, MTBP, BIRC2, SIRT1, PPM1B, XPO6, NCOA3, RALGAPA2, RRP15, ACSL5, GRM1, GNG10, TEX9, ARSA, TIMM22, RBMS2, HAT1, PITPNM2, PCDH12, NCAM1, PTBP3, PALB2, ATRIP, RBM15B, ZFAND4, BDKRB2, MYBBP1A, RIPPLY2, RASSF3, SLC15A4, SUSD1, CCDC77, HOMER2, LAPTM4A, NOC3L, MFGE8, SMPDL3B, STIP1, FOXP1, DR1, JAK2, IFI6, MOCS3, IQCH, CNDP2, PAQR3, POMT1, DCBLD2, PSMG2, SLC35E1, NOXA1, MLST8, SLC60A2, SORCS1, SAMSN1, IDH1, EXOSC8, RPS12, HDAC4, TANC1, UBAP2L, PBX4, SEPSECS, SCLT1, NDUFV2, NR6A1, FBXO43, TMEM267, RPL17, ARAP2, PATJ, ERRFI1, FHIT, DDIT4, MAP3K1, LETM2, CENPN, SLC30A3, FABP9, GDA, ATP13A4, NUFIP2, IMMP1L, SYT10, TMEM165, CREBL2, LGALSL, BLTP1, POLL, ATG2B, EPG5, OTC, TMEM123, LHX5, CSNK1A1, PRPS2, FBLN5, CBFB, MAPKAPK3, EMB, COL4A6, POFUT3, PRPF39, ATP7B, FUNDC2, COL25A1, NDUFB3, NOCT, COPS8, BCCIP, SLC14A2, MAP3K7, CLEC14A, RNF20, BRF2, USP13, SGCZ, ABTB2, STMP1, WDPCP, CNOT6L, ARHGEF18, DPAGT1, PDK4, TMED2, SH3BGRL2, CPSF3, TRAM1L1, CITED4, NR2E3, LAMTOR5, REXO4, PDCD6, CDC6, AKAP1, GRIA2, CALM1, WDR19, LRPPRC, CRB1, RPAP2, DROSHA, CNTNAP5, RFK, CCDC125, RFFL, PMAIP1, GOLPH3L, GATAD2A, POU1F1, PSMD5, CIMIP2C, PUDP, TPRKB, HIVEP2, CDON, SRPRA, CAPN3, RAB33B, CRMP1, COX7A2, ARFGEF1, INTS14, MGST1, CDKN2AIP, UMODL1, DCP1A, YIPF7, NAA30, DACH2, RIMKLB, RNF216, HBP1, DENND2D, TMEM204, ACTA2, RAF1, TMEM50B, PTCD3, CPPED1, UVRAG, CLIP1, KIF20A, USP34, USP18, GNRHR, RPL32, INSYN2B, PPIH, CAST, SPECC1L, SMG1, EDN1, COX6A1, HMGCS1, PEX5, LRRC14B, GINS1, RBL1, SPART, SYCP2L, ARHGAP12, MPP3, CDK18, FBXL3, DICER1, TM4SF1, KCNA1, NRP1, COX18, PTBP1, PAMR1, EYA2, PRKCH, LDLRAD4, IFT140, NFAT5, ST18, TRIP4, B4GALT4, PACRG, OTUD4, ATP5MC3, LARP7, PHYH, HYAL2, CMC4, XPR1, SLC35B3, SNRPA1, ATG4C, PCYT1A, PPP2R5C, DCK, SNX24, KLHL1, ZC3H7B, G2E3, AMN1, CARS2, MRPS18C, SFPQ, TNPO1, USP20, RCL1, PRDM10, IFT122, TRPC6, TMEM35A, GNAT3, ARHGDIB, CCAR1, POLQ, PIP4K2C, ALG10, HNRNPA3, GGACT, KCNJ1, VSX1, EIF4ENIF1, CARF, IKBIP, FAM110B, ZPBP2, CTNNB1, ZNF821, POLR2B, LYRM9, PDCL2, DTWD1, RASAL2, PTPN2, SPX, S1PR1, SERPINB1, EDEM1, SNX25, ZNF770, GYG2, RIN2, RAB8A, SCNN1A, NSMCE4A, RPS26, TATDN3, RALGDS, LMO1, DTHD1, C21orf58, NADK2, DCP1B, DPY19L4, PCBD1, C10orf88, NKD1, DDX3X, MTMR2, SIN3B, FPGT, POLG, VPS33A, MRPL24, ACO2, KCNA2, SURF4, NRCAM, ASNS, SRRM1, SLC25A13, UBP1, ST6GALNAC1, THAP9, RIPK1, FOXP2, UXS1, ALG13, KCND2, STAG2, VCL, SUMF1, SESN2, CIBAR1, DPP8, RCAN3, OIT3, RCAN2, CNN3, PEX12, CEPT1, LGMN, PPP4R1, TSGA10, CEP95, ICE2, AAK1, SLC16A1, KLHL27, MRPL13, SERPIND1, PSMA1, PRR5, RNF170, MIX23, ANKRD40, ANKRD13C, STK32C, ANXA2, TEF, DCAF7, PDGFB, PPP1R3A, TRMT2A, TCEANC2, EIF3G, OPRK1, PSMC3, PPIB, PGAM5, CLDND1, ABHD4, RPGR, ADAM12, PSTPIP1, NT5M, PECAM1, DGKI, MBOAT2, TMEM94, STX19, APLF, SLC34A2, SEMA4D, CBX2, TLE4, ATP6V0D2, ADPGK, NSUN3, PDCD4, OSGIN2, DUSP10, LCT, FAM135A, ELP2, CASP8, VPS50, WDR24, LCP2, CAPS2, CCDC112, GJD2, BBS4, PLA2G5, HHLA2, CRBN, SLC35A3, PRTFDC1, LPAR3, PIAS2, EXO1, DUSP12, EIF1B, WIPF1, TENT5B, ATXN7, GC, FLI1, VAC14, RPL7A, GPN1, CCDC80, AP4E1, ABCE1, CD44, CACNG4, PPP3CA, KIZ, ENDOG, NOC4L, KANSL1L, ZFYVE28, FOXN1, VPS36, FAM114A2, TXN, CAP1, FKBP7, NAPA, DCTD, CCNDBP1, SNRNP35, AKAP13, YBX3, ZCCHC4, NR5A2, QDPR, IL6ST, GPBP1L1, IFNW1, STK36, DBF4, CHIC2, SH3TC2, FXN, NEGR1, TRIM28, PXK, CAMK2N1, TAF2, PTRH2, PPIL3, ARL6IP5, CPA2, SLC39A10, SNRNP48, CHP1, SULT6B1, MSGN1, COA3, SLC25A46, KLHL22, LDAH, VPS35, GHRL, CPLANE1, MAML1, RIPK4, RNF145, IRF1, SETD1A, GALM, INPP4B, CTNNBL1, SMIM8, TFB2M, PLSCR1, GKN2, TRAPPC6A, NDST1, SLCO3A1, P2RY1, PDCD10, ANKRD10, NUP85, NVL, PDGFC, FARS2, GZMA, TRMT6, SLC39A6, HVCN1, AQP3, RADX, PCNX4, NOXO1, MRPL48, PSMA3, MANSC4, NRAS, HAUS2, USP16, PTDSS1, USPL1, XPO1, PLEKHO1, NOS2, SLC13A4, MEIOC, BCO1, EIF2AK2, INTU, C19orf12, SMARCD2, NFIA, PPP1R14D, TMEM101, ARHGAP28, FAM193A, MYLK, EIF4G2, SPAG9, MIS18BP1, LLGL2, KANSL2, EPB41L5, MYOZ2, CDK8, SLC7A6, AKAP14, OGA, MPPE1, AGMO, IGSF10, ADSS2, GALNT18, LDLRAP1, TTC9, ZER1, PLEKHB2, VAV3, WBP2, GPR171, NECAP1, CBY1, TBC1D32, STK39, IL2RA, TRDMT1, TXNDC12, ACSM5, EEF1A1, AOX1, POC1B, RAD18, TTK, DEGS2, SCUBE2, PREX1, APRT, PIGBOS1, MAD2L1BP, HAO1, PSIP1, CDIN1, NTMT2, CCDC117, NCF2, PNMT, TGFA, COLEC11, ITM2B, COMMD10, PLA2G1B, SURF1, GABPB1, NOTCH2, TUBG1, RTEL1, GHITM, FLRT3, ZBTB35, FKBP3, PIGK, TMEM64, SCAPER, TANK, COG3, CTXND1, ALDH1A2, IL2, LEMD3, GTF3C5, IL10, CDK15, MYH9, SYPL1, DDHD1, SETD4, TRIM23, AKR1B1, LAPTM5, PPP2CA, TRIB1, SNX18, MRPL44, PHF2, DYNC1I2, NID1, APCDD1, ZFYVE9, PNRC1, BTC, SYT16, MFN1, IRF2BPL, HSPB3, NOLC1, SLC41A3, RPRD2, BBX, TNFRSF1A, CBX7, PPM1H, SF3B1, HKDC1, IMPA1, CYP2C18, ARL5A, ADGRA3, QSER1, ANKRD54, TMEM220, SELENOI, FOXRED2, RGS21, UNC13B, NPSR1, UPK1B, DNAJB14, TFAP2C, CEP44, YTHDF2, STXBP3, OSTF1, PKDCC, PDLIM3, TAFA2, TMED5, CST7, ITGB4, FEM1C, ZFC3H1, GPR61, EHBP1, ARHGAP20, TRPS1, TLK1, KNSTRN, NPM1, CUL4A, TRIM2, PRNP, CAVIN4, NADK, CHCHD3, U2SURP, REEP3, USP8, AIRIM, RBM39, HSPA13, VCP, ACO1, ITK, TMEM154, DNAAF4, BMS1, RABGGTB, LAG3, MACROD2, NUP54, IFT80, HSPA4L, CACYBP, COL20A1, XRCC4, SRGN, UBE2E1, CAAP1, TMEM115, GOLGA1, ACMSD, DNAJB2, ARL15, CCR7, TBX19, ARHGAP40, PLA2G15, RAB3IP, RTCB, FBXO4, VPS9D1, ULK2, FOXO4, NUS1, IFT70A, DDB2, GUCA2B, FGD3, TPM4, MAP3K8, ACKR4, EED, POLR1D, TCTN2, RNF146, TVP23B, GFER, SSBP2, DDX17, ANKRD11, CDK5RAP3, SKI, ISX, ARL2BP, SLC30A9, ATG101, DTD2, NDUFAF5, MTHFD2L, COQ5, UFL1, NSUN6, GTF2B, DGKH, PTP4A1, CIAO1, FDFT1, BIN2, HTR1A, MPHOSPH9, MED23, ARMH4, PEX13, MFSD12, GNAQ, DNAAF10, RRH, GALNT3, RIOK1, PECR, ZMYND11, ASCC2, BTBD3, UBE2D2, SLC7A9, FAM8A1, FAM81A, NME2, IST1, GLT1D1, TSR3, CDC14B, DNAJA2, STEAP2, ZBTB11, CIMIP3, ATP2C1, ERLEC1, DPH5, COPS3, RNF141, RHOH, ARHGEF37, PMS1, RPL24, PTCH1, DDX55, PGAP1, LIG4, MLLT10, CPSF2, MTURN, AAMDC, RAB33A, TNIP3, CTDSP1, ILK, MDFIC, ACADSB, MEF2A, NARS2, THUMPD3, CLRN2, EXPH5, CRHBP, NKIRAS2, MALL, TACC2, DNAJC2, CIZ1, SRBD1, FBXO32, HADHB, DAAM2, ABCB1, SGCE, CYP19A1, NRAP, HTT, EMC7, NEK7, GUCY2C, THBS4, TOB1, PNPLA8, FBXO38, ADCY5, MDN1, REXO2, SLMAP, ITGA6, SERPINI1, ROR2, MPZL3, KCNJ16, YARS1, MMP27, ITPR1, STON1, SAP30, SNAP23, KBTBD3, HINFP, ITPKB, GLRA1
